Paper: PMC9436997
Gene lists read by software from the paper's tables and supplementary files (Rummagene). Names were converted to human gene symbols, whatever the organism studied; row order is not kept.

Column: 41419_2022_5182_MOESM1_ESM.docx-0-Supplementary_Table_S1_Primer_sequence_used_in_RT-qPCR_analysis; 41419_2022_5182_MOESM2_ESM.docx-0-Supplementary_Table_S1_Primer_sequence_used_in_RT-qPCR_analysis
Caption: in C4-2 and 22RV1 cells, indicating that ivermectin could induce cell apoptosis (Supplementary Fig. **S1A**)  Supplementary materials
Genes (16): BRCA1, CAMKK2, CDC20, CDCA2, CDKN3, E2F1, FOXA1, GAPDH, KLK3, MET, MMP7, NKX3-1, RAD51, SOX9, TMPRSS2, UBE2C
